Gene lists read by software from the paper's tables and supplementary files (Rummagene). Names were converted to human gene symbols, whatever the organism studied; row order is not kept.

Genes (5): ABITRAM, CNTNAP2, CTNNAL1, RASSF3, RXRA
Column: animals-15-01952.nxml-Table_2-GENE

Paper: PMC12248844
